Paper: PMC3618577
Gene lists read by software from the paper's tables and supplementary files (Rummagene). Names were converted to human gene symbols, whatever the organism studied; row order is not kept.

Column: nyas1281-0160.nxml--Gene
Caption: is determined by the extent of fat loss. Lipodystrophy can be acquired or genetic (**Table 1**)  Classification of lipodystrophiesAGPAT2BSCL2Caveolin 1PTRFLMNAPPARγAKT2PLIN1CIDEC
Genes (7): AGPAT2, AKT2, BSCL2, CAVIN1, CIDEC, LMNA, PLIN1
